Paper: PMC13648043
Source: Rummagene, which extracts columns of genes from supplementary tables. Genes are given as human symbols even where the study used another organism, and not in the table's order.

Column: v1.xml-Table_1-Gene_human
Genes (19): CDH10, CDH12, CHL1, CNTN4, CNTN6, DSCAM, MRPS21, PAX6, PCDHA11, PCDHA6, PCDHA9, PCDHB5, PCDHGB7, PTPRT, SHH, SLITRK2, SLITRK4, TMEM132D, WNK1
